Source: Rummagene, which extracts columns of genes from supplementary tables. Genes are given as human symbols even where the study used another organism, and not in the table's order.

Genes (9): APC DKK1 DKK3 FZD2 FZD4 FZD5 FZD8 ROR1 RSPO2
Column: v319.xml-Table_1-CTNNB1

Paper: PMC10664806
